Paper: PMC6463144
Gene lists read by software from the paper's tables and supplementary files (Rummagene). Names were converted to human gene symbols, whatever the organism studied; row order is not kept.

Column: jcm-08-00392.nxml--Marker
Caption: the nucleated cells demonstrated the typical MSC surface markers expression pattern, as reported in **Table 1**  Expression of surface markers in mesenchymal stem cells from bone marrow concentrate (BMAC) after two passages in cultureCD34CD45CD105CD73CD166CD90
Genes (5): ALCAM, CD34, NT5E, PTPRC, THY1
